Paper: PMC11220988
Source: Rummagene, which extracts columns of genes from supplementary tables. Genes are given as human symbols even where the study used another organism, and not in the table's order.

Column: 13023_2024_3228_MOESM3_ESM.xlsx-dominant_inheritance-Unnamed_7
Genes (82): ABCB9 ADPRHL1 AHI1 ALMS1 ANAPC7 ATF6B ATP6V0A2 BCR BLTP1 C17orf58 CADM1 CARD6 CDH15 CDKL2 CEP192 CKB CNDP2 COPB1 CPEB2 DBT DCHS1 DIAPH1 DNHD1 FOXM1 GLDN GPNMB HFM1 HGD HOXA9 HPS1 HS3ST6 HSD17B4 IGFALS IL17RA ILDR1 KRT10 KRT35 LAMA2 LARS1 LSP1 MAP3K8 MECOM MNX1 MRPL17 NANS NEURL4 NHSL1 NIPSNAP3A NLRP6 OBSCN ODAD2 OR10A3 PCDHB16 PCDHB6 PLAU PRUNE2 RAB26 RBM27 RBM33 RIN3 RMC1 SGK2 SLC7A14 SLK SPMIP8 ST13 STAC2 STRN3 TMPRSS9 TRPM7 U2SURP UMPS VIPR2 VPS11 VPS13C VPS25 VWA2 XKR4 XRN1 ZBED8 ZNF407 ZNF768

Column: 13023_2024_3228_MOESM3_ESM.xlsx-recessive_inheritance-GeneName
Genes (5): ACTR3C DNAAF8 KRTAP4-9 NHSL1 SLC26A2
